Paper: PMC10984431
Gene lists read by software from the paper's tables and supplementary files (Rummagene). Names were converted to human gene symbols, whatever the organism studied; row order is not kept.

Column: ALZ-20-2000-s001.docx-0-Protein; ALZ-20-2000-s001.docx-1-Protein; ALZ-20-2000-s001.docx-2-Protein; ALZ-20-2000-s001.docx-3-Protein
Genes (21): CASP3 CD33 CD84 EIF4B EIF4EBP1 F2R FAM3B FGFBP1 KLK14 KLK4 LIFR NEFL NELL1 NUCB2 PARP1 PDGFC PPY PRDX5 PSME1 RBKS TNFSF14
